Source: Rummagene, which extracts columns of genes from supplementary tables. Genes are given as human symbols even where the study used another organism, and not in the table's order.

Genes (1964): SNAPIN, CCM2L, CBX7, SERPINB8, MFNG, IFT27, MRPS18A, HMGCS1, C20orf141, NPIPA5, TGM6, RASGRP2, OPN1MW, ATP5F1E, CT47A8, RIPPLY1, NYX, NAA30, CISD1, SEC14L6, INSIG2, TMSB4Y, CLEC11A, RARS2, LILRB5, SSB, EDDM13, RIT1, MRPS27, AIP, PEX11G, DEMA1, SMIM13, RPL35, FAM110D, LTB4R2, ZCRB1, NLK, RAB4B, ZNF143, GAB4, SYCE2, KCNMB4, HELZ2, NKAIN4, H2AB1, MRPL54, MRPS14, CARMIL1, SRI, SYVN1, ZFAND2B, DIO3, NDUFA12, MORC4, CXorf65, KRTAP10-7, DALRD3, PANK2, TP53TG3C, MAP2K6, DNAJC9, NDUFB3, KCNG2, SNRNP70, PRMT8, APOA2, AP4S1, ADAMTS4, TGFB1, CCN5, LOC102724197, EFCAB11, NDUFB4, ATP7A, SPIN2A, H3-5, GALNT1, CNIH4, LRRK1, ATG4D, UQCR11, RPS6KA3, KRTCAP3, HPCA, PRPS1L1, SMDT1, LIM2, HS3ST3B1, FOXO6, AXIN1, SCUBE1, CCDC194, GPLD1, SIGLEC15, COX7B, ZNF678, H2AB3, CD79A, RPL26, NBDY, TXNDC17, VPREB1, SLC27A3, GRIK5, FAM86B1, PRR22, TSPY10, PRDM13, LGALS2, SWT1, PRELP, DMKN, HSPB6, APOBEC3G, ICAM4, CD70, PTGDR2, THBS1, NRL, STXBP4, GALR3, PRRG2, CCDC73, PAN2, CGB8, KRTCAP2, CRYZL1, ASAP2, RPP40, PPIL3, PPIAL4H, RASGEF1B, MAML3, TYMP, AP1M2, MBLAC1, RNF215, STKLD1, LYSMD1, TMUB1, SRGAP2C, ZNF117, LKAAEAR1, IQCK, FMO1, PPP1R27, CHURC1, APOL1, SCNN1A, PSMD3, TRIM73, APRT, C19orf33, POMP, NANOS1, SUB1, NIPSNAP3A, UBE2E1, ABRACL, F8A3, ZCCHC9, ATAD3C, ARMCX6, SMIM20, ADRA1D, RAB3GAP2, IRS4, PTK6, GCM1, ZNF333, H4C9, CEP112, MYO1F, RBX1, SEC11C, H2BW1, LENG1, SLC25A5, ITGB2, MRPS24, KATNA1, PSORS1C1, GGT1, SPINK2, ATOX1, NUDT1, NEUROD2, SMIM26, RNF145, TMEM256, H3C13, LOXL3, RAB33A, TMPRSS4, RAB18, H1-10, TESC, TMEM59L, IGFBP7, PARVG, NEDD4L, TGIF2LX, CXCR3, ABHD17A, H3C12, BCL6, MTCP1, PECR, FNDC11, ZC3H12D, CELA3A, ATP5MJ, PUSL1, LILRA2, KRABD2, CTAG1B, ARX, MRPL17, OVOL3, CYP2J2, RHCE, ARMC10, KLK15, RAB23, ADAMTS10, C1orf56, TEX30, RING1, FOXA2, GAGE12B, TTLL8, MTLN, PGLYRP2, RPP21, SUMO4, TLCD4-RWDD3, SH3BP1, LCP1, TMPRSS5, SNRPF, C22orf15, MIS18A, SSX7, IFT80, ABHD16B, NXF3, FAM78B, PAQR8, MRPL52, PNRC1, PAGR1, DENND6B, EML5, RTN2, LGALS7B, DNAJC25-GNG10, ZNF563, PPDPF, DUT, LILRA4, APOC1, APCDD1L, UCK2, ANO8, LMTK3, SRPX2, POTEG, DDX1, BDH2, NCAM2, UQCR10, CAMSAP3, CLEC2D, SGSM1, LYLDT1, TMEM220, SEMA3E, RIMS2, KRTAP10-6, COX6B1, ARMCX2, FXYD4, TSLIG1, RPS17, C19orf84, MFAP5, MED7, H2BC13, SANBR, RPL35A, GAGE12H, DTNBP1, TFF1, NSA2, TUBB2B, ATG10, FOXO3B, APOL2, RTN4R, BCAS4, TTLL9, DCAF12L1, MGST2, USP27X, LAMTOR1, SLC35A1, DMAC1, MAP4K3, C20orf144, DNLZ, RPL37A, DNALI1, ZNF48, MKKS, MRPL15, NDST2, APIP, ZNF688, RGPD4, CORT, ZNF99, PRRT2, GXYLT2, ACP7, CYB5R2, SYT15, SOD1, C4orf33, SYP, TP53TG3F, TNFSF13B, GTF2IRD2B, CEACAM16, URGCP-MRPS24, GHITM, SHISA8, ARHGAP18, ZNF175, JKAMP, PSMB10, NDUFB6, ACYP1, MRPL11, OST4, DYNLT1, MRPL33, GJB1, RAC3, JAM2, PIH1D2, POTEE, IGFLR1, BGN, NPIPB8, GBX1, NDUFC1, TSPO, DMC1, COPS5, NPBWR2, SLC30A9, ACBD3, CRYBB3, MAP4K1, KRTAP10-10, SSTR2, TENT2, NLRP2B, COL20A1, ZBTB18, PPIAL4C, RPL8, FGF12, COX5A, PILRA, AKR7A2, TRIM72, H2AP, HAS1, MKRN2OS, GPR50, CDK14, NSMCE3, RPS4Y2, PLAUR, H2BC5, PKD2L2, UQCRH, SULT1A1, SNRNP25, CZIB, CHURC1-FNTB, CKLF, PEAK3, NUDT16L1, RPL34, TMEM239, ARHGAP33, PCDH10, SENP7, NOPCHAP1, GPR119, TMEM44, RFESD, PEX5, COMMD6, H3C14, TBCA, TTLL1, NEURL4, MAGED4, FRY, TBC1D3B, MECOM, BHLHE23, OR7C1, GDF9, RASD2, PLEKHH1, NKPD1, POLR2L, SSH2, LANCL2, NACA2, MSX1, KLK14, KLK6, ERCC8, SEC61B, ICA1L, SLC1A2, CIMAP1B, ALG1L2, ZNF471, SGPP1, NCBP1, ZFP92, SCARF2, IGLL5, CLDN11, MT1F, CST3, KANTR, CHRNA4, SERF1A, COX7A1, MED26, COL4A6, ALPI, TATDN1, TMEM141, ANKAR, GAGE12G, ENTPD5, SCNM1, SLC16A8, KLHDC7B, LIMS4, RIMBP3, CATIP, LCTL, LRRC37B, ISM1, B3GNT9, HRH3, RPL27, PPIL6, S100A16, CMC2, HS6ST2, SNX32, ZCCHC2, TIMM8B, DGKH, DMRTC1, S100A14, DSE, HES1, GK3, ASB12, MYBPC2, PTRH2, SH3BGRL, SLC16A9, C5orf63, MPC1L, TCEANC, IRGC, POLR1F, LOC102724652, LMNTD1, HORMAD2, HNRNPAB, FUNDC2, GTF2IRD2, TMA16, COX7B2, SWSAP1, PROB1, CLEC18C, BCS1L, SAYSD1, HSFX3, CAPNS1, NR1I3, E2F5, KCNH6, IGSF1, SMIM10L1, H3C11, DNASE1L1, TYROBP, PPIAL4F, GABRA3, ODAD3, PINLYP, MRPL40, ETV1, WNT7B, CD209, ACRBP, H2AB2, GNRH2, APOBEC3C, AIFM3, NFAM1, PIEZO1, NPIPA7, TMEM145, VENTX, KRTAP10-9, APOBEC3A, FUT2, PAFAH1B3, CLDND2, KRT84, CDIN1, COX14, METTL22, DYNLL1, TMEM258, SCAMP1, SF3A2, VSX1, IFITM3, RPL21, AASDH, SHISA7, COMMD3, DUSP29, MYL11, TNS2, TGIF2LY, CSAG2, CENPVL3, NDUFA2, TMSB15B, SBK2, KLK2, C20orf204, TF, ABRAXAS1, UNC50, SLC66A3, ESX1, ABHD1, RNF152, COX4I2, SHANK3, COCH, C1QTNF9, ATPAF1, LILRB1, KCNC3, IL9R, C12orf56, NTAQ1, ZNF334, BPIFB2, C19orf85, SOWAHD, NCF4, HTR2C, ERBB2, PIWIL3, ASMT, SCO2, FOXS1, NCOA7, RAB22A, H4C11, EVX2, WFDC3, ATP5PF, TP53TG3E, PUS3, MAPKAP1, FABP5, ANKRD60, SLC32A1, CFAP95, LRRC74B, WASHC3, NIBAN3, PEA15, PIP4K2A, CCDC122, KDELR3, FMR1, PITPNC1, IL6ST, SLC35G3, UBE2T, CENPVL1, MRPS28, SIGLEC1, DIPK1A, TRIM7, B4GALT6, SPAG17, PLAC8, CDK8, KRTAP10-2, DCAF8L2, DNAJB2, TRIR, NRGN, SF3B6, KRTAP12-2, ZC3H11B, ZIC5, LGI4, ACTC1, SSBP2, RTL6, GFRA4, TMEM126A, RPS23, SHOX, S100A1, RPL22L1, CLDN14, CLDN9, RPEL1, CRYBA4, GYPC, SPTSSA, CIDEC, ARHGEF38, PAAF1, NME7, HOXB13, PHOX2A, FANCB, CIMAP1D, KRTAP10-4, PAQR5, CSNK2A3, MRPL55, CD33, ERVV-1, PPP3R1, PTGIS, POLE2, FAU, RNF5, CREBL2, CT47A5, EOLA1, AMY2B, DLG4, LILRA6, IL17REL, GAGE12F, CD99L2, COX5B, STMP1, SMIM10L2B, PIERCE2, SLC38A5, ATP1A3, BRICD5, POTEJ, RPL5, INIP, EPHX1, TRMT6, COQ3, REEP3, ENOX2, CSNK2B, EDARADD, PTGIR, EMD, TP53TG3B, LAMP1, GMPR2, DPH6, APOC2, POLR2H, PLAC1, RPS24, TSACC, HSFX2, CA5B, DHFR2, KCNE1, PPP3CB, TM2D3, CIAO2B, CHST7, SOX10, PMEPA1, RAB12, H2AZ2, FANK1, EIF3K, PPIH, HLA-G, UQCRQ, DPPA5, MYPOP, TXN, NBPF14, CHST11, ODAD1, PHOX2B, RPS11, ATPSCKMT, TSTD1, CEACAM21, TSPY4, CTRL, INKA1, SIGLEC11, MZT2B, TUBA3E, MT1A, PGRMC2, MCTS1, ARL8A, B3GNT8, KRT6B, FAM236A, HNRNPA1L3, MGST1, RAB5IF, SPANXB1, SPAG1, RGS10, REX1BD, GAPDHS, GP6, RPAIN, H2AC19, RBPMS, RAB40AL, PTPN3, CCNE2, EIF2S3B, C1orf122, GREM2, C19orf73, TMEM106A, RIMBP3C, GSK3A, NAPSA, CD74, UBXN8, GGT5, MYL9, RPL39, SLC25A53, PNMA6F, DAPK2, PRRG3, SPATA22, ETV2, ASIP, C15orf61, HMOX2, TBX1, CENPVL2, CRLF2, SEM1, UQCRHL, DOCK11, IL17D, CGRRF1, CRYBB2, SLC1A6, GNG13, ACTR3C, RPL36, HOMEZ, KRTAP10-1, RBIS, DAAM2, PNMA6A, CATSPERZ, ATP5MF, ZNF280D, TAF5, THUMPD2, ESD, CHODL, FBXO9, CRYBB1, ATP5ME, CEACAM19, RPL7, OLFM2, FBXW10B, C9orf40, RPL23, LGALS4, CT47A4, TCTA, SENP3, TMEM101, CKS2, PHPT1, H2AC14, BOLA2, RENBP, SPAG16, PIN4, REC8, RIMBP3B, CEACAM5, PLP1, OR1I1, SPEF1, TMEM160, TGDS, OOSP4B, NXPH4, CELF5, CARD19, MRPL16, H2AC7, SETSIP, FAM47C, SYPL1, TMED6, UBE2L5, PNCK, MRPS18C, HSH2D, POLE4, UBL5, GRAPL, MAP3K1, FAM86B2, HSFX1, CKM, SWI5, RIBC1, GTF2A2, GPHA2, C1orf52, SMIM19, WSB2, CT47A3, ATP5MG, CLIC1, ACP4, TBX2, NTAN1, EFCAB5, HSPE1-MOB4, SOX18, UFC1, RPS15A, ZFAND3, TEKTIP1, CC2D2B, TRAPPC2B, PTBP2, KLC3, TMEM60, TTC39B, MAGEB17, KCNJ15, TCEA2, GPATCH11, MRPL41, CCDC175, MICOS10, TSEN15, COX6A1, P2RY4, TMBIM4, CCL23, KRABD1, IGLL1, TRPT1, MLLT3, TMEM35B, SAMD10, TSPY9, GNAZ, OTULIN, HSD17B14, MPST, TIMM8A, NUDT5, DYNLL2, FIS1, SPINK5, SP100, ZMAT5, PET100, TPGS1, F8A2, APLN, PTCHD1, PPY, PTTG2, TOMM20L, NDUFB2, GFI1B, GAS2, KDM1B, EMC9, NKX3-2, TFF3, NBL1, AMELY, SREK1IP1, TRPC3, CT47B1, COX20, THAP5, PCYT1B, KRTAP10-11, HMGCR, MGAT4B, NAGS, CLUL1, NIFK, ERAS, CIDEB, SLC9B1, APOH, ZNF185, SH2D7, UPK3A, NUDT6, MAP3K10, TCEA1, GGTLC2, KRTAP10-8, DMRTC1B, CDC42EP5, IFT43, KRTAP10-5, MT1G, PSMB4, MRLN, PDCD6, SPATA6L, CEACAM8, SLC2A4, MRPL36, DEFB124, PCP2, ZNF385C, CAMLG, GAGE2A, MSMB, SRMS, TMEM191C, MYL6B, SPDYE6, OR10H5, OSM, SPDYE3, CHCHD7, PSMB3, RDH5, MT1HL1, KLHL27, FAM209B, KTI12, RCOR2, DAB1, RPS18, TIMM10, MYH7B, ATP5F1B, RSPH9, LSM7, ZNRD2, BAZ2B, RBM45, MED31, SHANK1, WTAP, DNAL4, TSPY2, OMA1, HPF1, CHRNB2, NT5M, P2RY8, PGP, H2BC12, BPIFB3, LHFPL3, PNMA8B, YOD1, OPN1MW3, MOGS, TXNL4A, ETV3L, RINL, PTRHD1, REP15, SATL1, NOBOX, RWDD3, GZMM, EBF1, ZDHHC4, POLR2J, PIGM, MYOCOS, FGF2, ENY2, TAF10, RPS15, RCAN1, DUSP15, CEBPE, H1-3, UBALD2, POLR2I, LEPR, PARP2, NDUFS8, OTUD7A, LRRC4B, BCLAF3, PCDHB6, NOTCH2NLC, NUCKS1, CLTCL1, SPNS3, CDH7, NR0B2, LSM3, CENPW, COXFA4, SLC25A6, PTH2, CT47A11, FBXO48, JAGN1, RBBP8NL, ZNF221, IL17C, MPP1, KLK12, ENO3, FOLR3, TMEM216, C6orf62, MS4A4E, GDA, EMP2, ZSWIM9, KRTAP12-3, COX7C, NKX6-1, MIF, PFN1, RPL39L, CDA, PAPOLA, RPS16, RABL3, MALSU1, TMEM238, FAM236B, ARHGAP40, TMC4, YIPF7, IGF2, CCDC188, NOG, RPLP2, COL15A1, CHCHD10, TIAL1, ZCWPW2, RPL28, NENF, HAGH, LAMTOR2, YBX2, H2AC18, TMEM187, PCDH11Y, RAB6C, TNFRSF1B, AR, NDUFAF2, MED12, LILRB2, NPM3, REPS2, KLHL6, GPRIN1, CGB3, CT47A1, FOXA3, AK5, KCNJ4, ELF2, SMAP1, RRAGC, LYST, ABHD12B, WBP2NL, YPEL4, ZNF579, ZNG1F, SIRPA, QTGAL, ZNF763, SPRED1, FOXC2, ACR, RASL10A, SYT5, MRPL13, TUBA8, MPPED1, FAM227B, OPN1MW2, CT47A2, ZBP1, RPL30, STYX, PPIAL4A, SLITRK2, POLR2C, MAPK11, ARL10, PODN, MFAP4, CEBPB, NPIPB9, SYNE4, CPEB3, CACNA1A, MYL5, CISD3, RHOT1, GDF5, RIPK1, COX4I1, SFRP1, PARD6G, GAGE1, WDR38, MCTS2, NALF2, FAM221A, SLIRP, GAN, NPIPA3, PPP1R2B, FRMPD3, GRAMD4, KLK4, ABCA5, CHMP4A, PODNL1, RPL36A, RPS8, OPRM1, TSPY1, OCSTAMP, PPP1CC, POP5, KLF2, GAGE12J, TMEM147, DPM3, FGF22, TEX13B, UQCRB, ZNF575, ARHGAP4, MCHR1, BBS7, H2AC8, HEPACAM, SLC27A5, OLIG2, EBPL, PDZD4, MT1H, MEX3C, MIOX, GFI1, ZNF354C, MAZ, HYPK, ZNF479, H2BC12L, IL2RG, TMEM140, C1QL4, LSP1, NDUFA3, RASAL1, SAP25, RPA3, H2AC17, KLHL3, TAS2R14, ELFN2, TFPI, SETD9, SPN, PMEL, RPL19, ABCA1, COPRS, CFAP57, H3C15, RPL13A, NHSL2, SEC62, RPL41, GSC2, WAS, RPL36AL, NDUFA11, NDUFS5, ASPDH, FKBP1C, LRFN3, ATP2B3, RPS28, ATP5MGL, RBMX2, MAGOHB, MAMDC4, TCFL5, DPPA2, P2RX6, CWF19L2, APOC4, IL10RB, NKX2-4, KIF4B, VCF2, TEX28, FASTKD5, RPA2, LYG2, SYCN, ASB14, GAGE12C, RBMS2, PPIAL4G, KRTAP10-3, RPS13, C5orf58, L1CAM, ZNF597, AZU1, CAMK2N2, C19orf81, PCSK1N, HSD17B6, MAGEA8, CNN1, CD7, UMODL1, TSPY3, HENMT1, SH3BGR, KIN, GDAP2, FAM236C, UBE2V2, BAHCC1, RBFA, APOBEC3D, MACROD2, KRTAP23-1, TCEAL6, TOPBP1, RABL2A, CDK20, FSD1, RUFY3, C5AR1, RPL18A, FTHL17, KCNE5, AAMDC, R3HDML, PNPLA5, KLF15, ERFL, POLR2F, SNRPE, CHST5, OAZ3, PPIAL4D, ATCAY, RPL37, ZNF653, DISP2, ZNF547, SEC14L5, OPN1LW, SARAF, FNDC3A, CLDN5, FATE1, RPL38, EIF5AL1, MISP3, PDXP, LGALS1, CAMK1, RAB4A, TSPY8, LYPLAL1, C10orf88, MAMLD1, SNRPD1, RSBN1, MTX1, PTS, PPP2R3B, PXYLP1, CCDC61, ATP5PO, KLF1, SERF1B, MATCAP2, HEPN1, NDUFS4, UQCC5, ZNF816-ZNF321P, STARD8, DGUOK, ASAH2, NKAIN3, BOLA2-SMG1P6, NSUN6, SPAG4, TMEM167B, SOAT2, SAT1, SLC35G6, NLGN3, EMILIN3, RNF181, ADCY6, SACK1C, SLC25A35, TAGAP, RPS7, RPA4, ORMDL1, KMT5C, RTP2, SASH3, SVIP, ERLEC1, SMIM45, MN1, ZBTB20, DNAJC19, ACOT13, IL40, ZC3H8, PABPC1L, SIK1, TRABD2A, IFT74, GABRP, H2BC14, COPG2, ARL14EP, CT47A7, H2AC15, ETV4, TGIF2-RAB5IF, KRTAP12-1, OXR1, RABIF, KHDC1L, CALM2, TMEM54, H2AC12, ATP5MK, TUSC3, RORA, TBC1D3F, CACNG6, DEFB123, CYP2F1, ZNF830, UTF1, PHYHD1, CST1, FAM81A, IMMP2L, PARVB, SRRD, NPIPA8, PAQR7, CDC26, UST, FOXD3, MID1IP1, ARMCX4, EGR1, TZMP1, NEDD8-MDP1, IFT25, SETD6, TOMM5, CSNK1A1L, CYP2D6, C9orf43, ABCG1, MT2A, SNRPD2, NOX5, RANGRF, FBXO27, RTL8B, SEPTIN5, SMIM8, H2AC16, CMC4, EEF1A2, MB, LIX1L, EMID1, VPREB3, GNG14, ROMO1, ZNF432, TSSK2, GDPGP1, MAGED4B, XAGE5, ADA2, METRN, SOCS7, FYN, TBL1Y, KANSL1L, RAX2, S100A10, TMEM8B, NMB, IFTAP, C16orf54, CREB3, GFY, GOLPH3, SALL1, MAP1LC3B2, TCEAL8, NAA38, GAL3ST1, KLHL34, NDN, DPRX, IKZF3, TMEM31, SOX2, TTLL10, KIF24, KASH5, TMEM120A, CTSH, CLDN22, KCNN1, C5orf34, SCIMP, C1orf54, GRK4, ERH, LRRC75B, CCDC200, CTU1, FKTN, SNRPG, RPS21, UBLCP1, TTC32, TTC16, CGB1, SSC5D, NTSR1, H2BC18, COX7A2, ZXDB, POU5F1B, CLDN2, ATP1B1, FGGY, GTF2H2, HCN2, CFAP68, CACNG7, PIGP, PPP3CA, CYTH4, CA4, GLUD2, TRMO, TMEM186, CTSZ, CNFN, PPP2R5D, LSM14B, SKOR2, ZNF784, HDAC10, NRIP1, NDUFB10, AKT3, ARSL, SYCE3, FPGT-TNNI3K, ASAH2B, OPRL1, ESAM, SMYD2, CCDC178, CDH22, GGTLC1, ECI1, GGTLC3, ANKRD34A, C12orf60, LARP6, SLC17A9, RPL31, RS1, TOMM7, HNRNPA1L2, TRIM39-RPP21, MAPDA, ZNF233, PRUNE2, DNAJB7, TTC9B, HNRNPUL2, C20orf203, ACSS1, GNG5, MIMS2, TMEM74B, TMEM121B, PHF5A, PRAM1, CERK, MISFA, GAGE12E, COPS9, IL12RB1, LRRC3, CRYAA, DRICH1, CENPQ, IL3RA, BAIAP2L2, CEP295NL, LIMS3, LSM5, TLDC2, SPACA6, H4C12, TM4SF5, FMC1, HNF1A, KBTBD8, GCNT1, TP53INP1, KRTAP10-12, H4C3, FOXP3, RAG2, CEACAM3, UQCC6, ZNF674, KCNA7, ANP32D, SDAD1, SEC61G, RAB6D, HAS2, GOLGA6L4, STAM2, PDGFB, KALRN, NDUFA13, SRP19, ZNF491, F2RL3, CPXM1, NT5C3A, GP1BB, TREH, GRIA3, SNURF, SFT2D1, ZRSR2, DGKG, VSTM2L, NHLRC3, ELOC, RAB27A, MIXL1, GEMIN8, GAGE12D, CGB5, PCBD2, AVEN, FDXACB1, SNAP29, MCMDC2, LRRC69, SURF2, CSTB, LSM8, CACNA1I, PSMD7, KLK8, MT1E, ARHGAP6, DERL3, CBX4, SULT1A2, NRTN, CSF2RB, EVI5L, SMG9, RNF225, WDR86, PCSK2, AKAP17A, FAM227A, SLC2A4RG, SELENOT, CXCL14, PLCG1, IRF2BPL, ALG5, NANOGP8, JUND, TCEAL2, S100P, H2AC13, CT47A6, NGDN, MICOS13, GPR173, ANGPTL8, CFAP47, BICRAL, C22orf23, PRPF19, GRK3, ANKRD45, PTGR3, GABPA, BOLA2B, MAP3K15, KLK1, RPS25, SMIM11, FAM236D, FXYD7, GAGE13, RSPO4, KGD4, DCPH1, ITLN1, SCML1, RPS29, LIN37, SSTR4, MLC1, TNFRSF6B, LRRN4, UQCRFS1, CDNF, CFDP1, GAGE10, KPNA4, CIMIP2A, EXOSC1, CDH4, FHL1, MRPS21, SPDYE16, ZNF860, TEN1, POLR2K, KAT8, RPS27, SLA2, INMT, GATA1, POTEH, CUEDC2, SUSD1, PLA2G3, MAMSTR, RPL36A-HNRNPH2, SPATA17, AMH, CYP20A1, POTEI, MRPL32, PPP1R14A, ZNF726, DPY19L1, COA6, B3GAT2, DTWD2, AVP, C11orf65, DNAJC15, MAGEE1, GLRX2, CFAP20DC, BOLA3, ARVCF, MYB, TP53TG5, SLC25A52, TEKT4, PGAM4, DACT3, CDK19, LXN, RPS27A, DRC2, LILRB3, HCAR1, AVPR2, PPIAL4E, SPANXA1, SPTLC3, NQO2, AQP6, RDH14, FAM229B, ID4, BMP8B, APOM, POTEM, TMEM191B, PABPC3, PNMA3, RASSF3, RIMOC1, MDP1, OLIG1, BIRC7, PPP1R42, TTC36, SLC35B1, PFDN5, CFAP53, NXNL1, RPL18, NKX2-2, CBARP, MMP11, DCAF12L2, LRP12, SMARCD1, MCCD1, CXorf58, C1orf162, KLK9, RC3H2, LGALS7, CT47A10, TMPRSS6, TMA7, HMX3, KIF27, MT3, CTAG1A, IGFBP2, NOTCH2NLB, GJA1, LYPD4, DKKL1, U2AF1L4, GAGE2E, SEPTIN3, GSC, FBXL19, CAMTA1, SEPTIN6, PSMB6, NPIPA2, ERN2, COX8A, LSM6, LAMTOR3, ABCC2, OOEP, CT47A12, MT1X, EEF1AKMT1, NDUFB1, PDSS1, TSC22D3, PTDSS2, SYN2, GPR160, ZSCAN1, SF3B5, GDF1, HOXC9, RGPD3, HSPE1, NUDT11, VGF, GAB3, RGN, KRTAP12-4, MTFR1, JAKMIP1, ZNF277, PRR36, RPL10L, LYSET, ZBTB7A, GNG10, KCNG1, FUT5, STK16, GKAP1, SCRT2, PSME2, CITED1, NPTXR, GOLGA6L9, GPC4, CA11, TAB3, COL6A3, SPATA25, TCEAL3, PRELID3B, NMNAT3, SNPH, RAI2, TBC1D3, AKR7A3, TEX13A, BHLHE22, TYW3, SDHAF4, TBC1D3K, SPATA1, NOTUM, ZNF154, ADAM33, ACTL10, PEX39, AHRR, EVA1C, SAR1B, RAB14, TP53TG3, OGFR, MT1M, PAX1, PIGH, BRSK1, ZNF546, CAPS, SPIB, TUBA1A, ITPA, GTF2F2, H2AC20, FANCD2OS, EEF1E1, SOX3, NDUFA1, UQCC2, EXOSC8, FXYD1, HDDC3, ANAPC10, ITIH6, CIAO2A, CHRNB3, XAGE3, NUP62CL, GTF2H5, GOSR1, CFP, IRF2BP1, THOC7, ANKRD16, FCAR, NTN5, KHDRBS3, CMTM7, OR4D1, NOP10, TSPAN16, RPS19, GATA5, PLA2G10, FGF18, ABCA8, NR0B1, GTF2H2C, TGFB2, FNTA, GPR180, ZNF628, FMO5, KCNQ2, COX6C, PDCL2, UBASH3A, H2BC17, TUBB2A, SPRY2, ACAP1, FGF23, ZNF439, ELOB, RBFOX3, GGN, NTNG1, COX17, LHFPL7, SYN1, RMI1, IL2RB, CCT8, EIF3F, NDUFB8, CT47A9
Column: pbio.3001682.s004.xlsx-deseq_TypeRvsE5_dn-Gene_TE_Symbol
Caption: **S4 Data**  All differentially regulated genes/TEs identified in this study.(XLSX)  Click here for additional data file

Genes (1525): MOCS3, ZFP37, PRAMEF12, MGAT1, ZNF91, PSPC1, ZNF664, COA6, HBA1, GPHRA, AKT1S1, ZNF729, OPA3, TRAPPC2B, TAF7, SLC2A3, PLK2, MASP2, CBS, MAPK8, SPPL2B, HSPA14, CLK4, KIFC1, AKAP8, DENR, TRIM51, LEUTX, POLDIP3, GET3, LTB4R, HUS1B, SLC34A2, FOXD2, MFAP3, GTPBP3, F11R, HPS6, JAK3, TGFB2, C8orf33, PPP1R3B, FDX2, ZNF621, DCHS1, PIH1D1, CPSF6, RNF168, OTX1, TFB2M, PSMD13, AP5B1, TEAD1, BIK, H2AC11, ATP10A, DNHD1, ZDHHC11, ZNF681, GON7, POLD1, EEF2, DBF4B, CPAP, PNMA8B, ALPG, MRS2, LDLRAD4, RGPD4, RECQL, EEF1AKMT2, TNFRSF12A, SIRT1, ZNF724, SEMA4C, SOX11, MTCL2, ISL2, MLF2, EMC4, GNG3, RUBCNL, SEMA6A, SZT2, RHNO1, SMIM14, ZNF473, SEPTIN9, CHORDC1, EGR4, PDE12, MADCAM1, NR1D2, SLC5A5, PILRB, SERTAD3, PRNP, MMP24OS, ALDOC, GMFB, SCO1, TPRKB, UQCC3, NQO1, EPS8L1, TM2D2, TMED7-TICAM2, B4GALNT2, ZNF20, KHDC1L, IRX2, SAFB2, HOOK1, PGAM1, SMC5, NFIX, ZNF608, UBE4B, KCNB1, DDIT3, SLX4IP, CFAP57, BLOC1S6, CCDC85B, MED17, SLC23A1, NOTCH2, EHD1, TPD52L2, DDX49, IL17D, REST, PYCARD, IMP4, RBM14, RFPL4A, CBFA2T2, CDC23, SLC6A3, USP38, JUN, OVOL1, ARF6, ALG2, DCAF16, ST8SIA5, PCDHGA10, NRDC, GOLGB1, CD14, TBX20, STOM, SYT2, LYPLA1, KLF17, ELMOD2, MTPN, CCDC74B, AP4E1, LRRC37A2, PRAMEF7, DUS3L, MARCHF2, ZNF670, KBTBD6, C1QBP, ZNF823, MBD3L2B, TSPAN31, TCTA, UACA, BTLA, YWHAG, INSR, SENP5, ZNF430, SMG5, EPS8L2, DHX37, EIF4A1, ISCA1, PDCD11, ERBB3, GASK1B, AP1S2, RNGTT, WDR33, TNNC2, H2AC13, E2F6, NUCLEOLIN, HNRNPCL2, PPP1R14A, RIT1, ZNF668, HOXC10, PCDHA10, MED4, STAT6, CFAP20, UNC13A, C20orf96, TENT5A, PRAMEF14, HAP1, NTN4, MBTD1, SNF8, MPLKIP, HNRNPL, DHX9, TPRX1, ATG12, JRKL, WNT10B, MINDY4B, WDHD1, GALNT11, JCAD, COL11A2, MARCKSL1, ABHD5, KLK11, LRWD1, PLBD1, ARMC5, POLG2, ZNF568, CARD11, WNT11, POTEF, RBM7, LASP1, PLXNB1, F12, LPCAT2, FAM234A, SNUPN, TRA2B, POU5F1, SPAG17, PMM2, ARSA, HARS2, REV3L, KDELR1, PIM1, SPATA33, ATG3, HNRNPH2, LRSAM1, IST1, CNKSR3, BAIAP3, ICAM5, SNRPA1, ELOB, HS2ST1, OSGIN1, STAG2, JMJD4, TSPYL6, NUCB1, SH3BGRL3, RNF7, RNASEH2A, LPCAT3, LGR4, ZNG1F, DNAJB14, PRX, RRS1, PRPS1, NEFL, PPP1R13L, LBHD1, ZBED5, ELL3, NANS, H2BC9, PRAMEF5, NCBP2, ZNF311, ASL, NQO2, SEC23A, GJA1, BTAF1, ZNF722, ARFGAP1, ZNF487, P2RX5, WDR74, SSU72L2, RANBP3, HMX3, SURF6, CHP1, GFOD2, HS3ST6, CLASP1, S100A11, SCD, RAB43, CXADR, RBM42, ZNF682, H2AC6, ENDOV, FAM234B, MAP1B, NXPE3, CRCP, DLST, NOL4L, ALPP, EXOC8, CLCF1, TNFRSF25, LSG1, GRB2, SUPT4H1, SAFB, FMR1NB, PKM, ZNG1C, CAVIN1, MSRB1, IRF4, CBX6, SDHD, TIMM13, LMAN2L, UBTFL1, TGIF1, CRX, RAD51, HERC6, ARFIP2, C1D, GUF1, PADI1, PPP1R12B, TMX1, ETFBKMT, ANKRD13C, LUC7L, STAP2, MAD2L1BP, MTUS2, AGBL2, LOC102724594, MBD3L3, PRAMEF15, WDR36, ATN1, EFS, RAB1B, CEP85L, ST20-MTHFS, NOL11, PGAM4, CCDC142, CHTF8, NGFR, SMIM10L1, SRSF6, POLR2B, ZNF486, AARSD1, HCAR3, AAGAB, TUBB, SHANK1, POTEH, WASHC1, SLC7A5, ZFHX4, AVPI1, GNPNAT1, SLC71A2, CERS5, TSPYL4, A4GALT, PLEC, KLK10, DIP2A, BTN1A1, FAM110D, BBC3, AMHR2, H4C15, ZNF735, FAM43B, HMGCS1, ZNF26, PRAMEF10, SMIM5, ZNF124, SLC9A8, TNS3, HNRNPH1, FSD2, WDR47, CYB561, PPP1R18, MKI67, GATD1, RBSN, H3Y1, PDLIM7, LAMP3, ROCK2, SCAMP4, MICU1, PROCR, TAPBP, ABT1, ISLR2, NAGS, LIFR, SKIC2, TBX3, BRF1, LMTK2, ZNF223, SLC38A12, BCL2L11, BEX3, PCNT, MRPL57, SCAF4, SGPP1, PRAMEF17, C11orf98, SLC16A9, ABHD15, DPF3, RYR1, FASTKD4, RGPD8, C9orf85, CPT1C, CIITA, RPL7L1, GLRX3, LURAP1, SRCAP, TOMM40, CYCS, TOP2B, ATP9B, KCND1, CDC26, PHYHIP, ATG9A, CHMP1A, ARID3C, CDK5R1, MED9, RETSAT, GRWD1, NCBP2AS2, DLEU7, ZNF506, NONO, WDR46, PHYKPL, TMSB10, CRIPT, YIPF4, CWF19L1, FGFR4, HNRNPM, ZNF257, EPHX4, PLVAP, RANGAP1, C3orf62, IFT80, APAF1, C1S, SEC22B, GTF2IRD2, TMEM167B, ATP23, BUD31, FBXO44, TUBA3E, EMC10, ZNF611, REXO5, SAXO3, LRPAP1, PNPLA2, PDK3, ZNF417, H2AZ1, ANKRD12, KITLG, TRA2A, NABP1, TOLLIP, IMP3, FN3K, MRPS17, CBR1, ZIM3, BRMS1L, SLC3A2, PRAMEF4, INSM1, HAUS2, PPM1D, PRSS23, ADM, MAGEA2, SUMF2, TCHH, ZFYVE27, WSB1, CACNG6, TXNDC15, ZNF92, ZNF578, NCAPG2, NPIPB12, KIF5C, NUTM2G, UBAP1L, PRAMEF8, SGK3, ETNK1, HNRNPK, QTRT1, SHOX, TNPO1, PDRG1, TANK, AP2S1, PIANP, RRP1B, DPPA4, ZNF605, NHEJ1, DNMT3L, RNF103, CDKN2AIP, RBP7, VPS11, VMO1, SNAI1, AFMID, S100A13, UQCC4, MIEF2, BROX, KARS1, RPS4Y1, MAGEB2, KBTBD4, MRM3, UAP1L1, PSAP, RAB6A, TBC1D17, ARL6IP6, TMEM263, HAGHL, CKMT1A, IER5, EXOSC2, FBXL12, NANOG, TRPM6, FSCN1, TRMT61A, TFAP2A, VCP, DUSP12, BAHD1, CCDC110, AK7, CKMT1B, NOP9, MOAP1, TAF11L8, UBE4A, ATOSB, VCX3A, PIERCE2, CHTOP, DUSP1, NOL9, SOCS4, TPST1, CCDC117, DISP2, CHRNA10, AXL, FUT4, PLA2G12A, KRAS, IFRD2, TZMP1, GPR155, LDHA, AVIL, TPPP3, CHMP1B, SPOUT1, TET2, BATF2, LDOC1, ALAD, KPNA4, ABHD11, FOSL1, PRR19, ANP32A, CYB561A3, NFKBIZ, PANX2, POTEM, RHOT2, PLIN2, TMPRSS9, OAZ2, TFPT, ZNF66, PLEKHH3, NANOGNB, TRIML2, ZNF397, PTGER3, DPYSL2, INTS6, PCOLCE, SPATA13, SLC39A13, DBR1, SACK1D, ARL4D, USP1, ARRDC3, MEF2A, INSM2, TGIF2, BBOF1, TPST2, RHOD, RPP25, FOXN2, H3C10, SBDS, PSMD4, SDHC, ARSK, PRAMEF19, NAP1L5, TSKS, SLC29A4, HSPA12B, PCDH10, FUS, IRGQ, TTC27, MEX3B, RAB34, PRPF39, RITA1, GPSM3, RHOXF2, METTL2B, OGFOD3, PTP4A1, HNRNPCL4, BNIP2, LRAT, RFPL4AL1, CERS4, NRIP2, GIPR, H1-2, SLC30A1, TRPM2, EIF3G, EID1, USF1, TMEM41B, DDX3Y, ZSCAN32, BRMS1, GNAL, STC2, PRELID1, ZNF718, GPC3, NELL2, CNEP1R1, HBEGF, ARHGAP12, FZD8, E4F1, PIGG, GRAMD1B, CHMP2A, NMT2, U2AF1, PIK3CB, MUC5B, CIDEB, PI4K2A, ZNF286A, CD63, HDHD2, XNDC1N, GFAP, FTH1, MYLK3, FASTKD5, LHB, PRAMEF20, GGN, NKX2-8, LRRD1, PCLAF, KDM4F, RFPL1, MZT1, SSX2B, IFI30, PHLDA2, JKAMP, GADD45A, CD46, CCNL1, H1-0, TSPAN13, CCDC86, NPR3, CGB2, NOM1, SSX2, WEE1, C21orf58, ARHGEF17, LDHB, D2HGDH, L3MBTL1, KLF3, PQBP1, GANAB, MAGI3, RBM19, PRAMEF27, CLN8, PRAMEF33, LBH, RSPH3, MFSD11, CHST2, RGPD3, BEST1, COX19, OGT, SPAG4, XTBD1, H2BC15, MCL1, ZNF79, PFKL, ZNF7, CLPB, PRAMEF26, SLC2A14, C16orf96, SMCHD1, HAUS3, BMP8A, TSTD3P, ATP6V1A, MNMIP1, POTEG, ZNF296, BCL7C, POLQ, P3H3, AGAP6, HLA-A, MTA2, GMIP, FCGRT, ACHE, LRRC23, FYTTD1, LRRC57, BCAT1, SPESP1, TMED7, PNMA1, DNAH5, LOC112694756, DRAM1, VWA1, APC2, ZNF394, ALG5, COX6B2, DYNC1H1, POLRMT, LAD1, UBQLN1, ZNF75A, MRPL27, SRRM5, KDM4E, CREBZF, PPM1N, PTGES3L-AARSD1, EBNA1BP2, PLAAT5, LOC128125822, EXOSC5, ETV3, RFK, MRPL12, VAMP1, KNL1, PKIB, PRAMEF2, ZNF596, TRIM56, MARCHF3, UBXN1, A1BG, SUPT16H, RGPD2, GDF11, HNF4A, CLDN15, DDIAS, GDF3, TERF2IP, BCOR, ID1, MMADHC, AKAP12, POLR2L, ZNF70, C4orf46, HLA-C, WDR81, RASA4, SBK3, TXLNA, SMU1, SSU72L4, PIK3R4, ACTR6, STAM, FBXO31, DHRS7, SRSF5, SERTAD1, PARD6B, FUT3, ZNF791, ING4, ITSN1, RNF43, ACBD5, B4GALNT1, SP8, PRR23B, NRBF2, CENPF, ZNF157, YRDC, TMED9, KHDC4, RTBDN, PDE3A, PDE11A, SPRY4, RFPL2, PMAIP1, IRX3, MLXIPL, TOR1A, TOR1B, ZNG1A, YOD1, TRMU, NDUFB11, BCORL1, DOK4, GTF2E2, HNRNPA2B1, SCAND1, RAB36, SRSF2, RBM8A, ARHGEF11, PALM3, GALM, GART, TMEM208, MANEAL, NECTIN4, PRR3, DNAJC25, H2AC8, DPH7, ZBTB47, UBOX5, ARRDC2, TPM2, DDAH2, ZNF728, ASB7, SEC31B, HOXB9, TRIP10, PUF60, NPIPB15, RPL10L, EMC1, MXD3, EWSR1, EEF1AKMT4, CENPT, DDX17, RAF1, TMEM107, DIS3, ZNF141, SDC4, EEF1AKMT4-ECE2, SERTAD2, ZNF98, NAF1, COMP, DDX21, ZNF891, UMAD1, L1TD1, ZNF408, PRAMEF11, CYB5R1, INTS11, TFIP11, SEC14L2, PPFIA3, OLR1, MRPL41, AP1AR, GAR1, SEMA6B, TSFM, MZF1, LRP1, MISFA, CUL4A, YJU2, SHQ1, TRMT1, RAB11FIP1, GPHRB, PLEKHG4, PHAX, AAMP, MRPL49, CCND1, ACTR1A, GDF15, YY1, ZNF280A, JSRP1, HARBI1, UGGT1, HNRNPCL3, MROH6, TAS1R1, GATA6, BTG3, KIF19, MSTO1, NKPD1, SAMD8, TINCR, PGGHG, OSGEP, TP53RK, UBXN7, NPIPB13, NPIPB4, EED, PRAMEF6, BMI1, SHISA7, ROPN1L, WDR31, ZNG1E, SCN1B, C3, KHDC1, C19orf18, LAMA1, EML2, NDUFAF7, BFSP1, PDIA3, MEGF8, DHODH, RPRD1B, TSEN54, GLIS2, PTPN22, CCDC12, RNF11, UBXN2A, H3C3, BLVRB, STIM1, ZNF789, TMED5, N4BP3, INPP5B, IMPDH1, DPPA2, MATR3, DEF8, MBLAC2, CSAG1, ZNF675, SLC68A1, DHRS3, TRIM7, MAFF, UBA2, EIF1AD, L3MBTL2, SMAP2, WDR73, UTP25, HUWE1, ZNF326, ZNHIT2, CTNNA2, ADAMTS1, ARHGEF33, SYNGR4, IBA57, MVB12A, CSPG5, MUC12, BMS1, ZNF493, GALNTL6, RUMY2, CREM, CCKBR, SRCIN1, BOLA1, SLC60A2, SLC38A2, TNFSF9, COQ7, TSR1, SPATC1L, YAF2, SAR1A, LRPPRC, THEMIS2, MDM2, ZNG1B, PTK7, HES2, COPE, POLE3, NCCRP1, SSX1, TET1, PWWP2A, ZNF266, CCDC124, DDX39A, SRA1, ZNF576, KLHL11, ISG20L2, HERC5, ANKRD62, NFE2L3, ANKRD52, TMEM92, CRIM1, FAM151A, NLRP8, SLC52A1, TMED1, ATP5IF1, PSPH, CNBD2, PHOSPHO1, CBX3, PURB, CACYBP, ALKBH8, OVCH1, RPS6KB2, PTPRJ, RNF222, HERC3, ANP32B, KRTAP10-6, MRM1, H3C1, OGFOD2, ATF3, YME1L1, RGPD1, TRNAU1AP, METTL4, PALM, PRR23C, MARS2, NDRG3, FBL, DAB2, IGF2BP1, ITGA5, ZNF829, CPM, RBM5, SLC30A5, ATG101, ARL17A, ZGPAT, TCIRG1, RTN2, ATAT1, ZNF844, SFT2D2, CSTF2T, SULT1A4, CES2, ZNF721, PRR11, RBM28, ZNF43, ORC2, ZNF679, HDAC2, NOS3, BAG4, CEBPZ, MACF1, ANKHD1, SPHK2, ATP1B3, TIPE1, GEMIN4, PCDH19, NELFE, FZD7, ZNF316, SPMAP2, C11orf71, SSX4, ZNF496, POLN, ARB2A, KLF9, NPHS1, SOAT2, NOP58, EIF5A, TLE5, CDC42, TSSK6, DDOST, ARL15, SLC16A6, DLX1, SULT1A3, CPHXL, PRKDC, SFXN1, KDM5B, NOXO1, TRAPPC4, LTO1, ATG9B, SSX4B, B2M, FZD5, C8orf58, H2AC16, DEF6, TIMM50, UTP15, MSANTD2, ZNF716, TMEM200C, IFNGR1, CHST8, ARL16, GOLIM4, GNAO1, CCDC85A, CFAP70, PC, KLF4, IPO11, LACC1, F2RL1, EXTL2, GATD3, DPM2, TUT1, BTG1, ZNF208, POLR3K, OTOG, FAM219B, GINS4, PPTC7, TAF15, MTCL1, TFAM, DUSP4, PRRG4, HDHD5, TOMM22, RND1, CCR10, ZNF273, RP2, DBNDD2, NECTIN2, LIN28A, ZNF551, NOSIP, TMUB2, YPEL2, NDOR1, KCTD6, ZNF268, CSKMT, ARPC3, APTX, PFAS, HAND1, REEP5, NUPR1, ARGFX, SGSM3, MMP19, TIMM17A, KPTN, SLC35F2, ZNF639, ACAD10, TRIM72, UBTD1, BEX4, WDR77, GABARAPL1, HBA2, EXOSC6, EMC7, TCN2, MAST1, SPHK1, MBD3L5, MAGEA4, TAFA3, IRS2, ZNF260, H2BC21, CHMP6, CCDC17, TMEM150B, LAMB2, TOR1AIP2, HDHD3, LRRC41, OAZ1, ANKHD1-EIF4EBP3, HNRNPCL1, ZNF174, ELP6, PPP1R15A, CMSS1, TAF13, C2orf68, CEMP1, S100A16, PAX6, ZNF730, MBD3L2, TRIM75, CCDC47, GCK, TIGAR, EIF4A3, FLRT2, KCNIP2, PIP4K2C, FAM135A, LUC7L2, C1orf52, ZFP90, PNO1, FZD9, SYNGR2, ENO2, DIPK2A, ZNF853, NR4A2, NSMAF, USPL1, NTMT1, NFYB, ZNF451, CAB39L, BSG, ELAVL3, RABEP2, SLC39A3, JDP2, ZNF431, C1orf216, MYCL, ETF1, CD177, TMEM126B, EFR3B, ZNF23, BCL11A, FAM3C, LRRC37A, PRR20G, SRP14, HBS1L, PYURF, VAPA, BECN2, ASCC1, SPRTN, DTYMK, TRIM60, ARGLU1, SLC39A9, HAUS5, CNPY4, SDHAF1, IFRD1, LMNA, ENC1, CDKN2D, MED31, ZMAT3, FMC1-LUC7L2, MBD3L4, CCDC157, ATF6B, BORCS6, VEPH1, RGPD5, GGPS1, PTAR1, CIAO3, HNRNPA3, TRMT10A, TMEM134, RPGRIP1, GADD45B, VANGL2, NOCT, TBL3, MAP1LC3B, HEATR3, STX1A, H1-5, PDE4C, ICOSLG, PRR23A, FRMD8, ATP6V0A1, PRAMEF1, PRAMEF18, LAS1L, HNRNPA0, CITED1, KCNJ14, KPNA1, FAM162B, PABIR3, SNRNP35, TAF11L7, TRIAP1, METTL2A, BZW1, NPIPB5, MARCHF8, STXBP5L, SEPTIN12, FBXL18, HLA-B, MBD3, SLC36A2, ZSCAN5B, FBN1, BZW2, SDR39U1, MRPS30, RPF2, PLS3, SUPT6H, TCEANC2, WDR3, ZNHIT6, GNL1, KLHL21, WFIKKN1, RSRP1, DDX5, RAB9A, NSD1, CLC, SHPK, C17orf100, EIF5A2, LUZP1, RGPD6, HAVCR1, ZNF816, ANO6, FUT2, EXOSC4, QNG1, PRAMEF25, TGFB1I1, C18orf21, ACER2, SLX4, ST3GAL2, PRAMEF9, RAB13, SPCS3, CLDN6, SKOR2, LINS1, HACD3, KIF13A, ZFP36L2, PMPCA, HEY1, CD164L2, KLF10, CPHXL2, RBMY1B, ZDHHC11B, PPP4R3A, MYC, SHH, AP1S1, DPH3, VCX3B, SLC25A36, EMP3, CBR4, COL9A2, UFSP1, BMP4, SPTY2D1, AMDHD2, SRSF3, SOAT1, UBP1, FAM32A, FOXE3, LPAR2, EN1, TRIM51G, GATC, DERPC, ACOT11, H4C8, FOXD1, BIRC5, SEC61A1, WDR55, VWA7, APP, DYRK1B, TCEAL9, ZNF669, CDC42EP2, CEP72, SEZ6L2, VCPKMT, HTATSF1, RAB24, CCDC116, TEP1, GCSH, SYTL1, SALL1, RFC3, WDFY2, MAX, SPTBN4, RIPOR1, NUFIP2, HLA-E, H2AZ2, ALDH6A1, DSEL, SGK1, EEF1AKMT3, ZNF783
Column: pbio.3001682.s004.xlsx-deseq_typeIvs4C_up-Type_I_arrested_versus_4C_up-regulated
Caption: **S4 Data**  All differentially regulated genes/TEs identified in this study.(XLSX)  Click here for additional data file

Paper: PMC9246109 (part 5 of 9)
